Paper: PMC8613306
Source: Rummagene, which extracts columns of genes from supplementary tables. Genes are given as human symbols even where the study used another organism, and not in the table's order.

Column: 41380_2021_1144_MOESM1_ESM.xlsx-Table_S4-Table_S4_EdgeR_output_for_significant_E2-DRGs
Caption: in Supplemental Methods. Workflow of data generation and analysis is summarized in Supplemental Fig. **S1**  Supplemental Tables
Genes (1434): SACS RLIM NIFK UBB EEFSEC E2F1 ZNF644 RHOT2 CD38 STAU2 CCDC142 HFE GALM SLTM TMEM38A DUSP1 CES2 ZNF507 CPEB4 YJU2B ASCC3 ESCO1 NXT2 SPC25 SZRD1 INTS3 ZNF107 TBK1 GNPTAB C11orf68 NUP188 STRIP1 SEC62 SPECC1L KDM4C CLTB SNAP47 DUS1L PHACTR4 PLIN3 TBC1D15 RRP1 HIF1A PRKDC ZNF546 RBM39 RABGAP1 ZNF280C EPRS1 MCTP1 DPM2 ITM2A RCC2 TAOK3 UBE2M CD47 SENP8 AURKB HDGFL2 SEC24D NUCLEOLIN SLC37A4 DHX37 PNISR RASA2 TWF2 NRN1 ZMYM6 PCM1 BDH1 ZNF322 SEMA4A NOL12 PAAF1 COMMD8 MGA SCYL1 HM13 ZMYND8 NAB2 SPAG9 METTL8 SSNA1 VASP TOB2 TMBIM4 RPL18 NHLRC2 MSC EVI2A AKAP11 LCOR FHIP2B ARFGEF2 SLC26A6 HECTD3 UPF3A MMS19 EIF4H TSSC4 KIF3B BRWD1 MDH2 KAT6B ZNF736 NAA35 ITGAE CEP162 FLII TNIP1 ZNF605 PARD3 MBLAC2 AKNA PPP2R5D LTN1 UBA1 HIVEP1 CENPF ZNF460 NIPBL INTS9 MYO1G RPS6KA4 DUSP2 XRCC1 DNAJC13 C1orf115 MAP3K11 NR2C2 TRMT2B KDELR1 XAB2 ARHGDIA SDC3 APAF1 PANK4 RAB8A MUC19 HDAC6 ORC4 EIF4E2 NKIRAS2 CCAR1 YDJC PPP6R3 INTS1 OPTN ANTKMT PRKCH ZNF880 CCND3 KANSL1L BAZ2B QPRT IFI35 MRM2 ABCD2 FSD1L NR3C1 IRAK1BP1 SLC4A1AP TPRN PRDM2 MID1IP1 CDT1 CLOCK C12orf43 RHOQ ZDBF2 RNPS1 SPN ABCA12 GTPBP2 PNPO WDR77 PPHLN1 ZNF292 ADD3 P4HTM CIAO2B IRF2BP2 MRPL41 POLR3D CAPNS1 STX7 TACC1 THAP4 YTHDC1 TRAF4 PDK1 GLA IFT80 NCAPH2 POU2F1 ZC3H7A TLK1 TRIM28 DCP2 PRXL2B RHBDD3 ING3 ALDOC ASF1B HLA-A PRPF38B DCPS SBNO1 TRAF5 MRPS30 CD40 IQGAP1 ATG2A NDUFS4 TLNRD1 ANKRD26 PPP1R21 WDR44 PEX6 PRMT1 PAM WBP4 HNRNPL ZNF766 DEF8 LSM14B UBE4B TRAF6 TUT4 MRPS11 GMCL1 CEP97 CDK16 ZBTB43 NHERF1 SLK APEX1 ELK4 ZFC3H1 H2BC17 HSP90B1 PPP1R15A SINHCAF CWF19L2 PLAG1 S1PR4 LRBA UNC45A ACBD4 ZNF845 THADA CENPE MED16 ZC3H14 ZNF639 PRR14L NACA UFL1 CCDC171 PLEKHO1 DOCK11 IRAK4 TOPBP1 NDUFB11 MSH3 RBMX PRRC2A WDR43 TTN CSNK1G3 AFF4 TTC21B TUSC2 BCL2L1 NUP93 AP2S1 DENND6B PYGO2 HLA-B VAT1 FAAP20 ROMO1 PPIP5K2 LAMTOR2 DXO CPLANE1 DDHD1 SH3BGRL3 PUSL1 RINL TRAPPC3 IRF3 CREBRF PIN1 TENT2 MTIF3 ATP6V0B PKN1 GPR174 IMP3 NR1D2 SYDE2 CD19 DLGAP5 BCKDHA ARHGEF1 BCL7B SLC25A19 PSMD7 LARP7 ERGIC2 ARHGAP11A TUBB IPO8 CCDC146 CCM2 CD84 STK17A ALG13 DHX34 UBE4A PRPF4 SLC1A5 LRRC20 CNOT1 MMS22L ZC3H4 PIAS1 SREK1IP1 IGIP SYNCRIP BCKDK ZSWIM4 CEP44 ACD HDHD3 FRYL RNMT ZNF564 UPF2 USP47 EFR3A MED13 WRAP73 R3HCC1L SLC35A4 SLC25A25 YJU2 GDI1 ZC3H11A AKAP9 TMEM212 TTC3 SNRPB2 TMEM94 ALYREF CD83 ACTR1A CHMP1A PHIP ZC3H18 POLD1 PPP1R14B CLPTM1L TAF10 AGFG2 SECISBP2L SCAMP3 EXOSC9 MBNL3 CNN2 RIF1 TBC1D20 CYTH2 NGLY1 ARFGAP1 MPV17 CDC42SE2 TFEB ZEB1 ZBTB37 HSF2 FBXO30 SIRT3 GLRX5 RELCH ANAPC10 PPIG LMBRD1 DCXR TMEM143 ARHGEF28 SFT2D3 MOGS RSF1 ABRAXAS2 DMAP1 SDHC SREBF1 ACIN1 AEBP2 NUDC VPS8 NDUFS8 APRT PHF7 NCOA7 TLR7 PAN3 DPH6 SNRPA EIF5B CAPN15 PIK3CA SPOPL UGGT2 TBL2 AKIP1 NAGA KTN1 ATM SETDB2 HIC1 KIF21A SMARCAL1 MRPL4 NAA15 PMVK HES4 FAR1 PRKAG2 ATRX CYC1 KMT2E COG1 ZNF485 CCDC7 KDM4B POLR2L ZNF611 TSC22D4 REPIN1 BCAT2 C2CD5 REV3L RIMOC1 PDS5A BRIX1 ARL13B SEC24C HNRNPU MASTL ROCK2 PTPRC PYCR1 RMDN1 ZNF785 TRAM2 EWSR1 MIER2 PSKH1 PPP1R18 NAPB RCC1L PLEKHF2 WASHC4 ZNF148 NFKBIA SAMD8 DGKH IFRD2 SMARCD1 SCYL3 DNAJB12 PHYKPL HSPA4L CALM3 CDKN1A CUL2 TAF4B SKIL SMC3 TRAP1 BIRC6 SRF PPP1R12A FLAD1 POLI TRMT5 OMA1 PTPA RSRC2 ATF7IP UNC119 ARHGAP1 RNPC3 CRIP1 TOMM7 BATF KIF18B RCSD1 PTP4A3 GLS2 ZNF841 MAP4K1 AKAP5 PRCC EIF3G ID3 PRKCSH ARAP2 SETD2 SHF BLTP1 NR2C1 TMEM131 CD72 FNBP1 SERTAD1 MANBAL ARHGAP15 RPL36AL KYAT3 LEMD3 PIBF1 DCTPP1 COX7B CELF2 TNFRSF13B YTHDC2 GPHN SGTA ZNF141 TTC14 BDP1 HSPBP1 GOLT1B PUS7L BORCS6 CDC27 RPS23 DNAJC7 SSRP1 SCYL2 THEMIS2 CPAP COX5B CEP170 FANCG BCLAF1 POLR3GL UROD SEC31A ANO6 RUVBL2 MKLN1 UPF1 NPM3 TUBB4B STK38L MYO9A CEP128 PFN1 RPL18A THEM6 ARSA SNRPC TMF1 SDF4 NUCKS1 BCS1L SLC43A1 SKIC2 GEMIN4 CCNY MEPCE ITPR2 SRBD1 EMSY KCNN4 USP46 SH3BP5L B4GALT2 RAD18 SLMAP AP1B1 TPR GRINA ADGRV1 MYCBP2 NELFB FDPS AGPS SCAPER PCK2 CEP85L ZFX CEBPZ PARP8 APEX2 ITSN2 PTBP2 RFTN1 RNF141 UBE2C MCM7 SH2B1 IL2RB CD82 DMXL2 PLOD3 ABCG1 ZBTB41 GTPBP1 SLC39A7 CEP83 NF1 GPER1 TARS2 ISOC2 PDS5B SP3 HERC4 PLEKHO2 ANKRD12 COMT ZNF264 RFX7 KAT6A BIRC5 AGAP3 EP300 IER3 TRAF2 ATP8A1 CENPI TBL3 ST8SIA1 FCSK TTC9 EIF3K LAT2 TSPO RRP9 MCM2 IDH2 CKAP2 ZC3H6 BOD1L1 TPRA1 AKT1 GTF2A1 USP16 HLA-DRB1 LRRFIP2 APOBEC3F ALOX5 CIITA ABCB6 PXN DTYMK IRF5 ZNF346 AAMP RETSAT UCK2 MRPL57 TUT1 DUSP4 EXOSC5 GANAB PCBP2 TEC ARF5 KIAA1143 MBD3 B4GALT3 LRRC42 SLC25A39 IDH3B DENND3 PGAP2 STK11 DPY19L4 TMEM214 RHEB DOCK9 ATP13A2 GPATCH8 ROCK1 TKT DNAJC1 CAND1 USP9X STAG2 TRIP11 NFKB2 CHTF8 PES1 VEZF1 ZNF746 RPL8 ARID5A LRRCC1 KRR1 FBXL12 WDR26 COL5A1 PSME3 WNK1 SHKBP1 ANKRD30BL ZNF598 ERCC4 PPP5C DOK3 FEZ2 NIPA1 IRAK1 DFFA DENR MAN2B1 ZC3H13 BOP1 MED8 COPS7A DENND4A ZNF526 CCAR2 ZNF117 MRPS34 ARF1 LMAN2 UMAD1 PARPBP PIP5K1C FASTKD4 EMC10 EDC4 ANKRD46 SIKE1 ZNF180 ADAM10 AUP1 RBIS POR MAD2L2 ANKRD39 EIF5A RFX5 UBE2Z DYNLT2B PTPN4 USP34 MACF1 GOLGA4 PTPN7 XRN1 CNTRL RPAP2 CORO1A ADNP DHX16 ARHGAP26 MON2 CPEB1 FER GOT2 DLG1 NDUFV1 IFIH1 PDIA4 POLK FN3KRP TRPM7 ITPK1 TOR4A RUNX3 MARCKSL1 MKI67 AGL CYTH4 ZNF581 ASB7 TBCC TSC22D3 PPP1CA MAP3K2 AAK1 NKTR FADS2 MRPL12 TELO2 UTRN LTB NUFIP2 TBC1D17 ARFGEF1 ZMYM5 KIF1C ASPM TEPSIN MRM1 IL15 ALMS1 NSMF SMC5 IP6K1 MTFP1 FIBP ZNF181 CFAP97 TAX1BP1 UFSP2 GEN1 DHRS7B FARSA DDX56 PPIH VPS18 ZBTB9 FAM53C AFF1 ACTR5 BSG ARMCX6 PLEKHM2 ATP6V1F DAXX PREB CDK10 MRPL17 TMEM263 GATAD2A HNRNPF RESF1 DDX50 ALDOA MIIP BRCA2 NDUFA12 AP5Z1 NOP9 RCC1 F5 BCLAF3 LRP10 MTMR14 FBXW7 FSCN1 LY6E TUBGCP6 FGFR1OP2 ARL5A DDX54 HDHD2 ATAD5 MAPK3 HGS STYX ADAM22 USP53 ZNF84 BANF1 ZFTRAF1 GSTP1 SYNE2 GRK2 CBX6 PHC3 KCNAB2 PWP2 PNRC1 HMGCL ARL2 CEP350 SMC4 DNAJC3 HCCS LRRC59 KNTC1 CERT1 SAMD9L HSPB1 CHAMP1 CPNE8 CTBP1 GART RANGAP1 MOV10 ELOVL1 GOLM2 MRPL10 USP24 AARS1 IFNGR1 FHOD1 ADCY3 REX1BD SUB1 PEX19 TAP1 SLX9 SFT2D2 UBA7 RPUSD1 DCUN1D1 NPTN TRIM21 ICE2 ZNF37A ZNF709 GOLGB1 SP110 UNC13D HASPIN TRPA1 CS BRWD3 SMG1 BRD3 ABCA5 NPC2 ILF3 NIT1 RIGI FERMT3 MDM2 HDGF MGST3 SLC44A2 QPCTL LYST KCND2 SGSM2 POLR2E RBM4 WAPL UFM1 OAZ1 RNH1 SEC22C PJA2 ZNF672 TOP2B PAF1 CPEB2 HMGA1 TAF1 ELP6 GRM3 PLEKHA1 SASS6 TMED3 KBTBD8 UBE2J2 ALAS1 PNPLA6 RNF168 HERC1 ERCC2 ARF4 CAMSAP2 RMI1 PSMF1 EML2 TASOR2 ICAM3 BMPR2 HLA-DMB ARFGAP3 ATF2 SP100 PKN2 BRD10 RBAK DNM1L NUCB1 TRIP12 AGPAT1 EBI3 TRIM26 PLD3 GUCD1 PDXK WWP1 GUF1 S1PR2 PFAS ATP5MC1 PRKAA1 IL4I1 FDXR NOP2 WAS HPS6 ZC3H3 STK25 SEMA4C PHGDH UTP20 GPI CALML4 GSK3A GSTZ1 UBL3 SKIC3 VPS13B RPRD2 PGP ZNF83 ZNF280D MICAL3 LIG1 ARHGEF12 GPSM2 RHOT1 WAC AXIN1 DOCK10 GPD2 TIMM29 CYB5R3 RAD23A DGKZ ATOSA FBXO5 MECP2 MRPL16 FXR2 SERTAD2 POLRMT ARID4B FBXO11 HDHD5 PRIM1 FXYD5 TONSL CNST USO1 SLC38A2 KIAA0753 DNPEP PIGK COPG1 SMC6 CLPB ALKBH2 TP53I13 VPS41 NBEAL1 FANCE ZNF43 DNAH1 RO60 BAK1 NAXD NHP2 H2AC12 TBC1D32 ZYX PRRC2C TXNL1 ATP11C STAP1 U2AF1 SLC2A6 CCDC85B COQ2 URM1 DHCR7 TMEM129 KDM5C SAMTOR ESAM GPANK1 PTPN22 AP2M1 ZNF808 PITPNC1 ZDHHC20 ATG4B MECR ARMC6 AMZ2 PDK3 ZNF512 MFN1 RBM10 OGFR H2BC9 TOP1 SLC25A28 SNU13 ACSS1 PDXP FBXO31 NPRL2 ANLN SH3BP1 QSER1 PON2 BAZ1A TSR2 CCL3 RASA1 APEH IER2 AHCY VPS13C VCPIP1 PIF1 HAGHL RBM22 PARP10 OTUD4 TMEM131L LZTFL1 CSK BIRC2 AP1AR ALKBH7 RPUSD4 CAMK4 LRRC14 EHBP1 ASH1L GATD3 MRPL21 SCAMP2 H2BC13 YAF2 SNRNP70 ARID2 ZNF26 NRARP TADA3 JUNB PFKL PPP4R3B RAD50 MTCH2 DST ZGPAT COA5 NAP1L1 CTNNA1 RNF40 MOB3A KPNB1 PNN RIOK1 FAM174C PABPN1 POLR3K BCAP31 ENY2 FBXO28 MAZ RBM25 NUDT22 CEP152 XPO1 SMARCA5 RPS6KA3 CCDC88A SLC25A4 YWHAG QTMAN PSMD3 PLCB2 GALNT18 ATAD2B PPP2R1A PPP4C HLA-DOA S1PR1 BET1L PIM3 GMFB TMOD3 NEDD1 TUBB6 SMAP2 RHOV TUBGCP2 TSR3 SLC3A2 ATP2B1 CEP57L1 ZNF92 LAS1L ANKRD36C DPF2 DBF4B PLOD1 SMARCD2 NEMF PTBP1 AP1S3 DLGAP4 PARVG LLPH AP2A1 TRAF7 CEP290 SETD6 USP19 SLC15A3 RICTOR SLC30A7 BCDIN3D SENP1 ABCB7 GGA1 YTHDF2 PPP2R5E COPB1 EEF2 MKNK2 THOC2 ACTG1 MSN GRN VPS72 GPR180 B3GALT4 ENGASE RAB5IF DPH2 CYSTM1 SLC38A10 EIF3A TATDN1 ACTB FANCF ZNF85 ARHGAP30 ERGIC1 HLA-E GPAA1 ZBTB11 HLA-DRB5 KIAA0586 ACAP1 CARM1 PHF6 BCAT1 CKAP2L CD99L2 MPHOSPH9 KIF5B HNRNPH3 NME4 LSM4 SRM PTPN18 USP25 HAUS5 DRG2 NDUFB9 RB1CC1 MTMR10 ZNF768 ZDHHC21 ZNF91 SNX4 RAVER1 KLHL22 PPP3CB MYBBP1A COX8A SIGMAR1 NOP58 CD2BP2 NAA16 SPI1 PPIL4 N4BP2L2 CHCHD10 C6orf62 CNTLN ZNF480 NACC1 ZBTB33 UBXN6 RANBP2 ARHGAP18 SUPT5H ZC3H12C SEMA4D MZB1 ZNF654 TFAM RHBDD2 TJAP1 TUFM ZNF277 FNIP1 ZNF160 SLC25A36 RNASET2 PTPRCAP FCHSD1 BPTF UBE2A EXOC3 POLR3E CRIPT XAF1 CD58 TAGLN2 SIRT1 H2AX ISG20L2 CCDC69 PIK3C2A PEG10 PREPL CASD1 ZC3H7B VSIR NUP37 CNR1 POU2AF1 TMEM168 EEF1G P3H1 COPE UBALD1 ZBTB7B TNF CDC20 ESRRA KIF22 LDLR DOP1A ZNF800 CD70 BBS10 PLXNC1 PPP2R5A WARS1 RNPEP NSUN5 BYSL MFN2 TIA1 GCC2 CPSF4 MVD DUS4L SOS2 MPV17L2 TRIM56 LARS1 MZT2A ANGEL2 ARL6IP4 LAMTOR4 BIN3 ARHGEF9 ZNF772 DICER1 SIRT2 BLTP3B CEP63 ZMYM2 LSS DMXL1 TECR SCAND1 JMJD1C PIK3CD VPS13A EEA1 TRPV2 POLR2H ISG20 SPAG1 MOCS3 ZNF655 EFHC1 CSRNP1 RPUSD3 ARHGAP12 FAM234A HSPA2 TOX4 ERBIN TNPO1 MRPL47 TOLLIP CTR9 TTLL12 SAMSN1 HELZ MLST8 ZNF638 TRMT1 ZNF142 FXR1 MVP TMEM43 TFB2M ACADVL CHD9 MDN1 INTS11 AHCTF1 DNAJC30 SHFL TSPYL1 ZNF518A DDX49 ZNF432 HOOK3 MORC3 KMT2C MAP7D1 FANCC NCKAP5L MAP3K1 KDM5A DIS3 LY75 VPS28 NFAT5 MCRIP2 SART1 PYCR2 FAM50B ADISSP DYNLRB1

Column: 41380_2021_1144_MOESM1_ESM.xlsx-Table_S5-Table_S5_EdgeR_output_for_significant_P4-DRGs
Caption: in Supplemental Methods. Workflow of data generation and analysis is summarized in Supplemental Fig. **S1**  Supplemental Tables
Genes (444): SLC20A1 PPP2R5E AGO2 ASAH1 PLIN3 RAB2B IFNGR2 GRINA METTL16 GTF2IRD1 TRMT10A ZFAND3 RAD54L2 YBX3 ZNF284 SCARB1 PSMA6 SESN3 YTHDF2 RIOX1 NFE2L2 KIF5B LMBR1 COPG1 SPAG16 PML YWHAQ SRSF4 ALKBH5 PIGO ING4 POLR2G SNRPG TMSB10 ATP5F1C ID3 COCH AKAP13 SF1 PEG10 SDHAF1 LPCAT4 MEPCE SMARCA4 TJP2 PSME1 BOLA3 PCBP1 IRF2BP2 PDCD1LG2 MAML1 IL2RB CLDN12 PPM1H ZNF592 RMI2 SH2B3 ABRACL DESI1 MTNAP1 ILK PFDN2 HAUS4 CD300A WRNIP1 WAC CENPL CCNF SAFB RPL28 BIN3 MARCKS IGLL5 MAPK3 KLHDC3 ACTR1B H1-3 LSM3 BLOC1S1 GALNT10 PI4K2A HSPA1A ATPAF1 SH3KBP1 USP6NL COX10 PLA1A NR2C1 RNF145 C1orf52 SLC43A3 LYSMD1 IQSEC1 CLMN KIF3A TMEM243 ZNF134 NIBAN1 ZBTB10 TGFB1 SGTA BASP1 KHDRBS1 GOLGA2 PSMA1 C12orf75 PECR TRIM21 RRP8 EDC4 KLHDC8B ACAA2 XYLT1 AKR1B1 NCOR1 BCDIN3D FRY SURF6 VNN2 HDIP1 ANKRD13A CSRP1 PRPSAP1 ZFP91 TRAK1 RELA LCOR HSPG2 CTNNB1 TMEM116 USP14 DNAJB1 MTRF1 RNF168 ZNF440 ADO HNRNPA0 DUS1L PDCD2L IL32 LAMP2 TAF10 LAMTOR1 SLC33A1 STRN4 GATAD2B CPSF7 TSPAN12 ELAVL1 NAF1 DEXI USP42 HIVEP1 SMNDC1 ATP6V0A2 HIP1 AIFM1 PPIF H2AZ2 SCYL3 DDX60L SLC17A5 TCF20 PAQR8 FCRLA RAP1GDS1 SLC30A1 NUMA1 AFF4 PTMS USP4 GIT1 ELK1 HSF4 MAGEF1 GMDS TSC1 BRI3 ACAA1 MTF1 PCBP2 P2RX5 SDC1 ZNF652 DOCK9 AFG2B COG4 RADX ZFAND6 KLHL18 SLC35E2B PCCA KSR1 ABHD3 PEPD PRRC2B DDX31 HNRNPL SNRK PTPN18 MFN2 COPRS STAP2 BOD1L1 MYO1G ARHGAP17 SF3B2 PHF8 SEC11C SON IFI44 TRIB1 NRF1 NPM3 POP4 HERC1 RSPRY1 TMEM144 PAFAH2 PDCD6 TSPAN14 MIEN1 ZDHHC18 CYB5R1 MAPK8 CSRNP2 USP49 GTPBP1 SEPHS2 MRC2 RAPGEF1 SNAP29 ARAP2 ORAI1 PDP2 CLEC2D HDAC3 TMOD1 SMARCC2 HDAC7 ZCCHC8 PGRMC2 MOSMO PRPF38B CNOT7 VBP1 DGKZ LSS ETV3 PLS3 MAP3K3 FHL3 SLC25A25 IKZF5 MGST1 CYRIB SURF1 KAT8 GAB2 SNX17 PSMB8 GTF3C6 MFHAS1 PRPF31 ADD3 MTMR3 PHF19 ENO2 TMEM231 ASS1 CLNS1A SQSTM1 RNF170 BRPF1 RIC1 PXMP2 CRKL TLE3 NSMCE4A ZNF787 NR1D1 ST6GALNAC6 CEP63 TPGS2 RRN3 AKAP8L FBRSL1 TRIM69 PBDC1 SACK1G PPOX MTA1 ASF1B ABCC10 ZPR1 PPP3R1 HPS1 SRF RBM45 SLC39A6 USF2 SUPT6H EIF4E2 SBNO2 COP1 KPNB1 SLC25A13 PPFIA1 IFFO1 CAAP1 ATXN7L3B ATXN1L UBE2V2 ARHGEF39 VEGFB CENPB PPP6C NGRN DCK DOT1L FGF11 RRAGB RNF10 PIP4P2 USP46 EMP3 ZNF418 WBP2 ALOX5AP INSR RBMX2 MARK4 TMED4 PTGR3 SLC41A2 CSNK2A2 SUN1 PNP HASPIN MTMR1 WARS2 COMMD9 FBXO30 FAM50A ATAD2B ZBTB7A NUP214 OSBPL8 GRAMD2B RCOR1 TMEM14B ZNF614 WNK1 CDK4 NDUFA9 SPRYD3 TMEM38B COX5A MCTP1 NLN SKIL ITGAL TMEM94 MIDEAS GTF2F1 CCNT1 PTPN7 SUSD3 UBE2O BLMH LTA SPPL3 DHX38 C1orf216 PLXNA1 KIF16B EEPD1 GNPDA1 ERP29 BRD4 ARHGAP26 SMG5 GSK3B OGFOD3 HDAC6 NTPCR RCSD1 CD38 P3H2 SH3BP1 PPP2R5D MRM2 PATL1 CRY2 MYG1 ITGB3 DYRK1A CYTH3 CPEB4 STAT5A TRIM28 ARHGDIB CIZ1 BAHD1 UBE2E2 IL7 SLC25A20 MTMR6 H2AZ1 EXOSC8 SCARB2 GCLC GIT2 VASH2 TXNDC17 MAST2 PIM1 ADCY3 ANP32B POGZ PPFIBP1 TSC22D4 EXOC8 ALDH2 RAB35 SERPINB1 TIMM10 NEIL3 SETD1A ETS1 MSRB2 ETV6 PRKCH PMM2 DNAJC5 STARD7 TRIM38 DNAJC19 OPTN DAP FDXR MAPK13 TCF19 EPDR1

Column: 41380_2021_1144_MOESM1_ESM.xlsx-Table_S7-Table_S7_Leading_edge_analysis_of_top_20_magenta_module_GSEA_GO_terms
Caption: in Supplemental Methods. Workflow of data generation and analysis is summarized in Supplemental Fig. **S1**  Supplemental Tables
Genes (88): ITGB4 ENTPD2 GPR82 CADM2 CAMK2B GNAZ SEMA3F GPBAR1 HES5 PLP1 PRKCZ SLC7A10 SYT9 TMIGD2 BMERB1 SDC3 TGFA APCDD1 RP1L1 HOXA2 FOXF2 AKAP3 ZFHX3 VANGL2 REPS2 LRRTM3 OGFR TRPC6 ID1 MMP2 PTPRD ACTN1 CALB2 ACHE RAC3 GNG3 CACNG2 SH2B2 GPR173 SLC14A1 NELL2 MUCL3 TACR2 GFRA1 SCN3B RGS7BP OR2H1 NEGR1 PDGFA IL11 KCNJ1 GDF11 GPR85 LRRC4B KISS1R HTR6 C8G MAGEE1 GJB5 OPRL1 RIMS4 HCRT ZFPM1 SCN1A ZAP70 CNKSR1 TAS1R3 NPTX1 MAPK8IP1 SNAP25 ATP2B2 GRM3 WNT3 ETV2 EPHA2 MLPH F3 NMB SYT1 ARX DSCAM C2CD4D GRIN3B SRCIN1 LRRTM1 ARK2C GRIN2B GPR150

Column: 41380_2021_Article_1144.nxml--Gene
Caption: Table **1**  Top 10 genes differentially regulated by E2 in PMDDNUCB1DSTMDH2PPP2R5DDHCR7GCC2GOLGB1GPIPTP4A3SLC35A4
Genes (10): GPI MDH2 PTP4A3 SLC35A4 DHCR7 NUCB1 GCC2 GOLGB1 PPP2R5D DST
